Paper: PMC8455334 (part 1 of 3)
Gene lists read by software from the paper's tables and supplementary files (Rummagene). Names were converted to human gene symbols, whatever the organism studied; row order is not kept.

Column: 41397_2021_237_MOESM2_ESM.xlsx-Table_S1A-Unnamed_1
Caption: of these were deemed to pass the stringency criteria required for predictive value (Table **S1A–E**)  Supplemental Tables
Genes (33): CDK6, GAB1, RARB, AR, PTPN1, PRKCA, GRB2, IRS1, PIK3CA, PIK3CD, PIK3CG, KRAS, CCN1, RARA, GHR, CCND3, PIK3R2, CDK4, PROP1, JAK2, EGFR, ADIPOQ, BCL2, PPARG, IGF1, CCND2, INPPL1, PPP1CC, SOS1, POU1F1, SHC1, IRS2, GRB10

Column: 41397_2021_237_MOESM2_ESM.xlsx-Table_S1A-Unnamed_16; 41397_2021_237_MOESM2_ESM.xlsx-Table_S1A-Unnamed_22
Caption: of these were deemed to pass the stringency criteria required for predictive value (Table **S1A–E**)  Supplemental Tables
Genes (97): AKT2, IGFBP2, PIK3CA, GRB10, SREBF1, KRAS, IL4, TGFB2, PPP1CC, CCND3, SOS1, CDK6, MYOG, PIK3CB, SLC2A4, FOS, JUN, SOCS2, PTPN1, INSR, ESR1, TP53, NRAS, MYC, LEPR, SHOX2, PROP1, SIRPA, PRKCA, CDK2, TNF, CDK4, BCL2, IRS1, CCND2, IGF1R, SH2B2, IGF1, WT1, ID2, MYOD1, EGFR, CYP19A1, INS, SHC1, IGF2, IGFBP1, IRS2, JUNB, PPARG, CCND1, LHX3, TGFA, RARB, PPP1CA, PIK3R3, GHRHR, ADIPOQ, TGFB1, SOS2, PPP1CB, CDKN1A, AKT1, RARA, AR, SLC2A1, RB1, IGFBP3, HRAS, POU1F1, GRB2, PIK3R1, LEP, PIK3CG, PDK1, IGFALS, CCN1, GHRH, IL6, DOK1, GATA1, GAB1, PIK3CD, CEACAM8, ARRB1, JAK2, IRS4, SHOX, PIK3R2, FGF3, PDGFRB, ID1, IGF2R, PPARGC1A, GHR, LHX4, INPPL1

Column: 41397_2021_237_MOESM2_ESM.xlsx-Table_S1B-E-Unnamed_1
Caption: of these were deemed to pass the stringency criteria required for predictive value (Table **S1A–E**)  Supplemental Tables
Genes (25): CCND3, SOS1, POU1F1, JAK2, IGF1, SHC1, KRAS, PIK3CA, CCND2, GRB10, PTPN1, IRS1, PROP1, AR, ADIPOQ, GRB2, RARB, GAB1, EGFR, INPPL1, PIK3CD, CDK4, CDK6, BCL2, PIK3CG

Column: 41397_2021_237_MOESM2_ESM.xlsx-Table_S1B-E-Unnamed_8
Caption: of these were deemed to pass the stringency criteria required for predictive value (Table **S1A–E**)  Supplemental Tables
Genes (12): PTPN1, PPARG, IRS2, EGFR, PIK3CD, PIK3R2, GHR, CCN1, PRKCA, PPP1CC, RARA, PIK3CA

Column: 41397_2021_237_MOESM2_ESM.xlsx-Table_S2-Unnamed_2
Caption: of these were deemed to pass the stringency criteria required for predictive value (Table **S1A–E**)  Supplemental Tables
Genes (200): DTYMK, HIP1, NFIC, FGD3, GSTM3, GALT, RAPGEF2, PLCE1, KANK4, SLC12A1, GJA9, SPRY4, ESM1, NDUFC2, FOXI1, KDM5B, SLC6A2, ADO, PRR14L, FARS2, STX6, SLC24A2, SPTBN1, STX1A, KRT74, ACTN4, EXTL1, EZH1, SENP5, ZNF80, HIKESHI, CYLC2, SKAP2, ZSWIM8, PRDM6, GLDN, BMAL2, GIMAP8, HEMK1, KLRG2, SIRT3, IGSF22, NCOA1, LTBP4, USP48, EXOG, KIZ, TUBGCP6, MYADM, ZXDC, PARD3B, DMPK, SRRM2, ATG12, NUDT6, ACVRL1, KCTD13, RPL35A, IGFBP4, VWDE, CASP8AP2, MEIOC, TRAK1, NKAIN4, KIF17, PRKACA, PAPPA, KIF21B, SOX9, UBE2E2, IDS, DNAJB7, RPS20, NOL10, RAPGEF1, MRPL23, RGS11, TRIM42, TRPC7, PPP1R3B, ARHGAP25, ATP11A, LENEP, TXLNG, JARID2, FDX2, GOSR2, FAM120A, CABIN1, ASF1B, GTF2A2, CCDC174, GLYATL1, PDLIM4, JAK1, EVC2, KATNIP, FAM117B, NEUROG3, ZDHHC18, GSE1, EIF1AD, ARFGAP1, LMTK2, ADTRP, RGL2, SESN2, ZBTB7A, CSRNP3, BTNL9, STAT6, GPSM1, BAD, WWOX, ASB13, LPAR2, MS4A12, ZMIZ2, RCN3, DDA1, PRKCB, FOSL1, RLN3, CMTM3, CELF1, TBX1, UBE2D4, CHCHD3, CHN1, CCDC63, RABGAP1L, RTL3, CACNG5, PTN, FGFR4, LTA4H, CIMAP1B, ZSCAN31, BARHL1, DPYSL5, CELF2, POFUT2, PTCHD1, NSUN6, MT1F, SLC41A3, PPP1R9A, ANKRD17, RTP3, SECISBP2, ANTXR1, PRAME, ATP5F1A, LRRFIP1, KCNQ3, DYNC1H1, RPL10, FAM219A, GATAD2B, FFAR3, BICD2, ITGB5, IQCH, SPPL3, YY2, STIM1, OBP2B, BTRC, IFT81, RPS27, MAPRE3, TMEM88, EMC6, HIVEP3, TRAPPC14, L3MBTL4, TTC5, SEMA6D, PRRX1, MATCAP1, CSPP1, SFN, ESD, COQ2, ARAP3, FNBP1, L2HGDH, SAMD4B, TTN, ATP2A3, SF3B1, SRPK2, TNIP3, REC8, HUS1, GDNF, NAPEPLD, IFT140, KDM6B, HDGFL3

Column: 41397_2021_237_MOESM2_ESM.xlsx-Table_S2-Unnamed_8
Caption: of these were deemed to pass the stringency criteria required for predictive value (Table **S1A–E**)  Supplemental Tables
Genes (308): MYCN, FAAP20, CRTAM, C1GALT1, ZNF646, AGK, USP29, FOXI1, CLMB, GPM6B, GLO1, SLC25A12, COL4A3, MSMO1, PCDH7, MAK16, C5AR2, GTF2F1, C4orf33, PLCE1, SPATA2, MACROH2A1, SEC63, CKAP4, PREX2, FBXL18, ASNS, NDUFS1, PGAP6, FN3KRP, RALBP1, DIS3, OSBPL1A, ANGPT1, MUC20, SLC9A3, MDM2, ARHGAP25, NFIC, ACP1, RIN1, MCUB, IQCF5, RSPRY1, ABCB9, CEP85L, HDGFL3, CBLC, PCOLCE2, KDM4B, MYOM3, C8orf33, CD1B, COQ7, CFAP126, RPL35A, LATS2, SKAP2, MYO6, VPS37D, EPC1, C8orf74, FAABTP, CAB39L, ZNF587, KIAA1755, GSK3B, IDS, SMAD5, CXCL6, SPHKAP, FZD8, INKA2, PACS1, TBL1X, C9orf57, TMEM41B, RFPL1, ALDH3B2, LRRC27, CFL1, TANC1, CIT, GLP2R, JAK1, CMYA5, IL13RA1, REPS2, CD36, PABIR3, ALX3, BLTP2, NPHP1, DTYMK, CYB5B, LRRC15, TIGD3, LINS1, CD93, ADAMTS3, BCL10, AEN, EPHA7, TIMM44, NIF3L1, CBX2, GLB1L3, WDR49, TSPAN15, SLC22A25, PTGFR, STAP2, GATAD2A, TMED10, RGS5, ST7L, PXK, CIAPIN1, SEC14L1, PCDH18, RNGTT, TFE3, CDPF1, WDR17, MCL1, SPATA6, STRIP2, GRM8, TBL1XR1, BANP, TMEM87A, CNIH3, CYB5R5, GPR17, RYBP, TGFB1, GAGE1, BICD2, TMEM119, MAP3K5, GTF2H5, STUM, CCDC141, PDS5A, PLPPR5, ITPK1, TMEM35A, EMP1, BBC3, GDAP1L1, SERPINB3, VASH1, ZNF22, SLC36A1, RAB5C, DTX2, PEX5L, TMEM259, MLLT1, PARD3, UPP2, TLE6, PGBD1, BTN3A2, PREPL, PRUNE2, DLG4, ZNF410, EDN1, TRADD, ZNF462, RPL39, PGC, USP19, CSKMT, HIP1, FOXN3, GPC6, SP110, CNOT4, NTNG1, LIMS3, SNX19, CCDC9, TBX3, LDAH, NCKAP5, ZNF592, LRRC23, CEP63, WWC3, SCYL1, MEX3D, BMP2, ZNF837, EPB41L4A, ENKD1, ATP13A5, EPOR, CRACDL, DBF4B, ATP5IF1, ZDHHC9, SAMD4B, RFX2, FAM131A, RASGRF2, TMEM45A, CTBS, RNF19B, ARK2N, VCX2, FOXD4, CAMK1D, SERPINB7, PPP1R12C, CFAP92, RABEP1, TRPV6, CMIP, EFNB1, CERT1, SPTBN2, EBF3, RPS7, UNC13D, CD28, OGT, UEVLD, ZC3H3, ATF6, CABLES2, SH2D6, COLEC12, KRT222, DGKG, ALDH2, PRKAA2, IMPDH1, CYP2C8, FRK, DERL1, TMEM14C, CHRM2, ANKMY1, LMAN1, MTIF3, TFRC, RAB42, FITM2, ERGIC1, C8orf48, ANAPC4, EHF, MPPE1, STXBP5L, LCAT, MAN1A2, ABHD5, USP47, CREB1, NUDT16, BOD1L1, MANEA, LRRC8C, KLHL29, DSCAM, GGA3, FOXR2, OPRM1, SLC7A6, NEXMIF, BHMT2, BCO1, KCNMB4, CCDC167, ANGPTL3, C9orf40, POLR2H, NAV1, PHF21B, FBXO3, NHSL1, FUT8, TOP3A, STRN4, GPR162, FMNL1, ADGRG4, POT1, TIMCC, TAS2R50, IQCH, GPR18, PLPPR2, AJAP1, ZMAT3, HINT1, PRR32, IPO7, GIMAP1, RTP3, NUP58, MTHFD2L, PYGO2, TLE3, CFAP45, CPPED1

Column: 41397_2021_237_MOESM2_ESM.xlsx-Table_S2-Unnamed_14
Caption: of these were deemed to pass the stringency criteria required for predictive value (Table **S1A–E**)  Supplemental Tables
Genes (283): AP2A1, GPNMB, ITCH, ATG12, SBNO1, DNAJC7, SLC5A7, FBXL19, UBXN2A, JHY, RBFOX2, INSL3, ZNF43, ZNF611, BOLA1, LONP2, AAGAB, DNASE1, SIM2, NAP1L4, CASP2, PLEKHB1, SLC35F6, ADAM33, RPS28, DLGAP4, PAQR5, CROCC, FBXO9, RAB11FIP1, GTF2H3, COL20A1, SUOX, GNB1, CCDC152, LARP7, SPART, TRIR, ALPK1, CIITA, MEIOC, SPAG9, DNAH9, ZNF44, POLR1B, FBXL17, GPC3, PRR11, EPC2, PITHD1, RNGTT, CSMD1, C16orf89, EIF4A1, CSGALNACT1, XIAP, DCN, TSLIG3B, PRKACA, BLTP3B, CBFB, MBD5, CHD2, CEP128, VWA5B2, PPP6R2, ZNF568, GPT, TUBD1, ACTR2, VASH1, ANKS6, POLR3E, USP35, SLC1A4, SCTR, AKAP9, SEMA6B, DDX49, ANXA1, PLEKHA2, ANKRD26, RPS9, SLC37A4, PHKB, RETNLB, ZNF493, JAG1, HLA-DOB, CDK13, LRRFIP1, KCNIP3, FGD2, OPCML, GPR25, ZBTB35, PDLIM5, ADAMTS6, SH2D3C, MAGEC2, GGN, GJA3, RBBP6, SOCS6, ELOVL2, ADH1B, SNRK, ZC3H7B, SLC40A1, DBT, DRD2, TAF5L, PTPN2, ADAMTSL5, KATNBL1, POLR2D, C5orf34, TMEM221, HEMK2, HMGA2, GPBP1L1, PAWR, SYNE1, SSR3, CCDC47, BAX, PTMS, FBXL12, CFDP1, MTCL2, WNK1, EZH1, GOLM2, ZNF197, ZC4H2, DAPP1, RNF125, SHROOM2, MOCS3, C2orf81, NMNAT2, MUC20, EIF3C, FTCD, SLC10A1, RICTOR, PIK3C2A, RDH5, NFIA, ATXN3, CDC5L, BMP1, ANAPC16, NPFFR1, ERICH1, TP63, PCGF2, NAALAD2, CPNE3, MACF1, TAB3, SLC16A6, ZNF451, GATAD2B, PGF, KPLCE, EBF2, CEP135, METAP1D, ZNF160, SLC44A5, C1QTNF7, KIF2C, SCGB3A1, KLHL34, NDUFS8, KLHDC10, SLF2, POU2F3, FGF12, MTRF1L, CYRIB, DLGAP2, RC3H2, CFLAR, DSN1, ZNF136, ABHD5, SLITRK6, TSR1, SELENOH, SLC35E1, FBXL20, PCOLCE, ZNF721, CDS2, ACVR2A, CCDC125, EIF5A2, PODNL1, ZNF224, BMPER, UACA, KLHL18, SOD2, FNDC3B, IQCC, ZNF207, PECR, RO60, CDH4, NPIPB3, HUNK, SLAIN2, STK24, DOCK5, NKTR, CCDC184, MATR3, FAM124A, RWDD1, TYR, MRPS16, HSPB6, YY1AP1, TF, STRA6, PADI4, LIG3, ATP4B, USP34, NLN, NEDD9, RBM8A, PTPN18, ATG16L1, FBXW12, ORAI2, MAP2K7, ARFGEF2, TMT1A, HSD17B7, PRKCA, RALGPS2, PCDHGA8, IFT70A, SLC30A4, FSTL1, TSHB, MFSD11, ADPRHL1, COX15, SMARCA1, TCP11, LRRC37A3, AHI1, RPRD1B, PYROXD1, CHURC1, EIF1, TAF15, PPFIBP1, DUT, LSAMP, ARHGEF1, DIP2A, ZNF490, LYRM2, CELSR1, ZNF639, NUMBL, CLCC1, SRMS, SPG21, MTTP, RUNX1, ZSCAN4, FZD8, MAST4, SPN, NANOS1, TAMM41, DCUN1D1

Column: 41397_2021_237_MOESM2_ESM.xlsx-Table_S2-Unnamed_20
Caption: of these were deemed to pass the stringency criteria required for predictive value (Table **S1A–E**)  Supplemental Tables
Genes (486): BLTP3B, TBC1D25, SEC24D, NAA11, AFF1, IZUMO1, FBLIM1, PAFAH2, KRTAP17-1, OBP2A, RBM26, KXD1, ZNF747, THOC2, TAB1, SPTBN1, TRAPPC3, ADAMTS8, PHLDB3, THY1, LUZP4, C18orf54, XKR6, APP, PRDM9, ERCC1, TRMT5, FADD, TTI2, CD163L1, RPS6KA4, SNX17, RITA1, SFTPC, DMAC2, CRYGN, ZNF324, BCL2L2, IL18BP, MRPS16, EVI5L, ZNF544, LMO7, CCDC91, AKAP11, RSPH10B2, PHYKPL, INO80D, TSPAN3, AADAT, SPCS2, HSCB, ZNF362, STRA6, ACTR1B, CAMK1, MRPL43, ZNF107, SALL4, NADK2, ZNF785, LIN37, ABCA2, BCL6B, DCAF7, ZC3H10, CCL8, SRCIN1, BYSL, RUVBL1, DNAJC30, ACOXL, DNAH17, CMBL, EMC10, CHID1, SLC1A1, LZTS2, PPIL2, INPP5B, RPS6KB2, DNAJC13, ASAH2B, EEF1AKMT2, ACAN, PNPLA4, ADAMTSL1, GNAQ, RBL1, CPEB1, RAD51D, SH2D3A, SPRYD3, ECRG4, CRYL1, TRMT2B, ST8SIA2, UQCR11, MED6, LOXL2, SYT9, ROR2, ABCG8, TRIM27, HOXC5, POMGNT1, NMRAL1, B4GALT1, PTPN1, PDGFRA, PKD2L1, ARL2, CASP10, HHLA1, TMEM250, ZFTRAF1, RPUSD3, G6PC3, PUS1, RSF1, GHRHR, MROH2B, CES5A, BCAP29, MIGA1, GYG2, CNTNAP4, UBALD1, RUSF1, ADRM1, KRIT1, MAG, LIFR, AGAP3, VPS50, POU2AF2, DOHH, NAA15, SHC1, PTPN2, DNPEP, TGIF1, IFT27, POPDC2, TIGD7, PSG5, PPP1R3E, LARP1B, H2AC16, BAP1, DSN1, EMC1, DGAT1, PRSS12, TACO1, TMEM129, KRTAP4-2, RXFP2, OR10H3, NAAA, TEF, TRIM17, POLR1H, RABEP1, RCBTB1, FAIM2, C3orf18, PITPNM1, KIAA1549L, CREB3L1, HDAC3, AVIL, COL27A1, WFDC9, AUP1, EDA, RHOF, SHISAL1, TNC, CWF19L1, KCNS1, LMBR1L, CCDC66, MAPDA, HMGA2, SNAPC2, ZNF664, IL36B, CDHR3, CENPL, FCF1, SH3GL2, ARHGEF38, ITPRIPL2, ARPP21, RMDN2, EPPIN, ATRX, CASP12, ADM2, MUL1, MAN1B1, MAP3K13, USP33, PPM1E, TRPM6, TPR, HUWE1, ASB6, FABP3, DUOXA1, NTRK3, TWF2, NPHP3, CPSF4, PSG1, ADM5, ZNHIT2, DPEP1, DAPK3, BICDL2, DOK2, NRAP, HDAC5, CTBP1, CDS1, ZMYND10, CYP19A1, L1TD1, ZFHX3, YTHDC2, UROS, DNAJC4, SCARB1, TMEM109, B3GALT6, DRG2, KRT18, PCM1, ATXN3, AKAP9, ZMYM3, TRIO, WNK2, LRCH1, PODXL2, LPP, EXOSC5, EPS8L1, FNDC3B, WDR27, KCNJ3, JMJD4, CELF1, RIC3, RTKN, PKNOX2, MXRA8, GLYR1, COL13A1, SOX17, KCTD2, SMIM11, SCRT1, WRAP53, TMEM252, TMEM37, TPD52L3, SLC12A2, NEO1, TIPRL, FAP, TSHZ2, WIPF2, KRAS, IGDCC3, MAP3K14, ZFR, NFKBID, MYBPC1, RUNX1, ADAM23, B4GALT7, KLK7, ATF3, SLC35H1, ARHGEF39, MED13L, EVI5, FAAP100, RTP1, EMSY, CBARP, MIB2, MAST2, CD300A, HEXA, PATL1, PTGER4, ATG101, DCANP1, PKNOX1, ERLEC1, NFX1, FASTKD2, TNKS, CCL18, HPS6, KLHDC3, CAMK1D, ACTL10, TAMM41, LONP2, FTSJ1, CCZ1B, R3HCC1, LTK, KLHL22, CTH, CCDC125, TF, TMC6, HAPLN4, PEMT, DSTYK, NBEAL1, CHRAC1, SEL1L3, SKP1, RNF32, EMP2, DISC1, OLFML2A, FOXP2, BRD3OS, NDUFB10, HEBP1, JRK, FAM89B, NKTR, CCDC61, INO80B, ZFP41, SAYSD1, ELF2, IL6ST, GLYCTK, GPR45, ARID4B, APRT, PCGF2, CALD1, HMGA1, SH3TC1, HLA-DOB, ITSN1, FLT3LG, DIS3, CCM2, KCNH5, SERPINB1, PHF20, MRGPRX2, KCNK3, SACK1H, RBM15, MRPS25, CENPF, FASTK, MRPL52, TAC4, TTN, SKIC8, GLB1L3, GNG13, PPP2R3B, SORCS1, MED22, ARHGAP28, MTHFR, DOLK, RALGPS2, TTC9C, HACL2, POLN, CRYBA2, AMN, FBXW10, GLI3, GJB4, SFXN3, CDC42EP3, SF3B2, MPV17L2, ZSWIM1, PHF1, NHLRC3, WASL, POP7, MAP6, NDUFA2, FOXN3, SMAD4, HSPA12A, SLC35F5, SYT13, TMEM39B, CSGALNACT2, SUSD3, ABHD12, C14orf93, MMP27, UBE2G2, MLST8, CIMIP2A, ZNF561, IQGAP1, RAB34, SPIRE2, CHORDC1, TMEM92, TAT, LRRC41, SRM, NELFB, MUC5AC, JAG2, ZNF793, C1orf174, MKLN1, TRPM3, RPRD1B, NXPH3, MEAK7, MGAT1, DUSP16, PEX16, DIAPH1, PTMS, LRRFIP1, IGSF3, TRAF7, SLC39A9, CELSR1, PARVA, DNAH1, CCZ1, SURF4, ATF7IP, CYB561A3, ARNT, ZNF365, CIAO3, LEMD1, MAGI1, GBA2, POLRMT, EFCAB14, HECTD4, MTPAP, MAP2K5, RNFT2, TSSK1B, TMEM212, TLK1, RPP14, GPR176, RNF125, ZNF416, SYNE2, ETV1, ITPKB, OR7C2, OGFOD2, POMGNT2, CCL17, CAD, RIT1, AMMECR1, DHRS11, CEP128, PORCN, HTR4, ANKRD37, ZNF165, TMEM132A

Column: 41397_2021_237_MOESM2_ESM.xlsx-Table_S2-Unnamed_26
Caption: of these were deemed to pass the stringency criteria required for predictive value (Table **S1A–E**)  Supplemental Tables
Genes (284): SFSWAP, ATRNL1, DKK1, FAM219B, DSG3, KLHL29, MS4A6E, C5orf24, ZNF710, APOL6, SLC24A3, ATL1, SMAD5, MMP12, KDM8, MAGED2, MEIS1, FHL1, BCLAF3, HERC4, LDLRAD4, CCL5, LRRC8B, CST1, RDX, TICRR, MYL9, F13A1, ABHD18, TAP2, RANBP2, PTGS1, YLPM1, KLF9, COQ7, XAB2, RTL9, CTTN, RHOT1, SCN1B, TNFSF13B, ZKSCAN8, RDH12, EYA3, CUL1, MYLK3, MAPK13, MT-CO3, MTURN, SAMD9L, PSMD9, L1CAM, BAIAP2, STON2, CABIN1, SLC34A1, IQCK, GNA11, ZNF749, LIPH, STX11, TRPM6, PTCRA, VCL, FMNL2, PIK3R2, WT1, PCDHB12, CLEC2L, ADAM18, EEF2K, LY6G5C, STK3, ABCC3, PTPN21, SUMO3, FHIP2B, GNLY, CLYBL, DDX60L, ABCA6, GBP1, SBF1, SLC15A2, SMARCD1, TRIM36, CIRBP, KMT2C, LGALS12, ADAMTSL1, CREG1, BAIAP2L2, ST7, CLDN4, TBXA2R, NME4, ITGB5, GIGYF1, BCAT1, BET1L, GK5, MPL, SLC7A11, TP53INP1, GPC6, CABP5, KIAA0040, MMP24, FOLH1, SOAT1, PRDX6, PF4, SH3BP5, FAM107A, LRP6, ADD1, FRAS1, GFI1B, SESTD1, CLU, HMGA2, MUC13, CAT, TWF1, SYNC, THSD7A, THRA, ESS2, FEZF2, NCKIPSD, LGALSL, URB1, ADI1, TUBB1, NFKBIZ, NRGN, SCGB1C1, CLDN20, SBF2, GP1BA, MPST, ANKRD22, TGFBR2, UPB1, MAP3K20, MARCKS, SGSM1, TST, NTN5, GNAZ, APOBEC3A, SRCIN1, STAT1, NLRP2, GRAP2, NBN, STXBP6, TNFSF10, ARMCX6, PYGO2, RHEX, PARP9, WDR83OS, MTUS2, TNIK, RNF126, PTGDR2, CEACAM21, CDIN1, VAPA, GAS2L1, VPS9D1, CDIP1, CD53, EDN3, PALM2AKAP2, MT4, TAX1BP3, FZD1, PDGFA, GK, MED12L, GRM8, VEPH1, PBX1, ZBTB38, HIPK3, CASP7, MID1, PTPN1, GATA2, TMED4, CXCL12, TGFB1I1, CACNA1A, RRAGB, DPYD, KCNB1, GEMIN8, NFATC2, HYI, ACSL4, RGS11, ST6GALNAC6, CCND3, LIMS1, CCNY, FER, IPO8, CALCRL, POLDIP3, NCKAP1, RAB37, LMNA, ANGPTL3, GNB4, PARVB, S1PR3, MAPRE3, NCOA7, PRRC1, LYPLA2, KIAA1549, FGF11, ANKRD33B, USP25, MALL, PPP1R15B, SPARC, CTDSPL, TSPAN33, CNTROB, MGAT4B, ALOX15, GRIP1, USP42, CDC14B, CREB1, SCO2, TNNC1, DNM1, AFF1, JPH3, TMEM33, MRPL30, CALD1, GP6, GPR83, ZCWPW1, SPNS3, LSM14B, PDE4D, PCDHA10, ITGB3, PLSCR1, RABEP1, CD274, CALM3, PDLIM4, PARD3, OAS2, C19orf47, ARSB, NMI, LTBP1, THBS1, LMNB1, NLGN4X, COL28A1, CCNA2, EFNB2, ACSL3, NOS1, PBRM1, APOL2, SLC8A1, RPA1, HIF3A, TXNL4A, ANKRD55, TMPO, AGBL5, TFEC, EML3

Column: 41397_2021_237_MOESM2_ESM.xlsx-Table_S2-Unnamed_31
Caption: of these were deemed to pass the stringency criteria required for predictive value (Table **S1A–E**)  Supplemental Tables
Genes (205): RAPGEF1, SLC6A2, BMAL2, GIMAP8, PARD3B, RAPGEF2, CABIN1, TTN, ATP11A, STX6, SRRM2, SLC12A1, CSRNP3, EVC2, FOSL1, PTCHD1, SEMA6D, SPRY4, SESN2, TRPC7, RABGAP1L, LMTK2, FGD3, KDM5B, FAM219A, SKAP2, EXTL1, VWDE, GOSR2, ZXDC, PPP1R3B, ZSWIM8, USP48, WWOX, GTF2A2, KIF17, RPL35A, STX1A, RTP3, FARS2, EZH1, POFUT2, SIRT3, CASP8AP2, NUDT6, ESM1, PTN, CELF1, L3MBTL4, FOXI1, JAK1, PPP1R9A, CACNG5, MS4A12, NEUROG3, MT1F, TMEM88, NFIC, SAMD4B, TOMM6, ANTXR1, HDGFL3, NSUN6, KIF21B, ARFGAP1, SOX9, ADTRP, LPAR2, LENEP, JARID2, EMC6, MATCAP1, BAD, TRAK1, GLDN, FGFR4, SENP5, FDX2, IDS, GLYATL1, FAM117B, PAPPA, IFT81, NAPEPLD, SPPL3, DYNC1H1, MAPRE3, ZBTB7A, RCN3, UBE2E2, MRPL23, GALT, MEIOC, GATAD2B, DTYMK, RTL3, TNIP3, SLC24A2, ZMIZ2, IGSF22, KIZ, GJA9, SFN, ACTN4, TRIM42, ASB13, HIP1, BTRC, LTA4H, NKAIN4, PRRX1, REC8, SF3B1, ARAP3, CHN1, ADO, KCTD13, CHCHD3, RPL10, GSE1, RGL2, SLC41A3, KRT74, GSTM3, HIVEP3, IGFBP4, KANK4, TRAPPC14, KLRG2, UBE2D4, CIMAP1B, BTNL9, NDUFC2, RLN3, CSPP1, NLRP1, STAT6, OBP2B, KATNIP, LTBP4, NCOA1, NOL10, TXLNG, IQCH, TBX1, PRR14L, HVCN1, PRDM6, SRPK2, L2HGDH, BICD2, ZSCAN31, FFAR3, PLCE1, PRAME, CCDC63, ATG12, MYBL1, ATP2A3, CELF2, GPSM1, ZNF80, RPS20, FAM120A, MYADM, PRKCB, LRRFIP1, PDLIM4, SAP25, ATP5F1A, EXOG, RPS27, HIKESHI, ITGB5, BARHL1, ARHGAP25, DNAJB7, STIM1, PRKACA, EIF1AD, RGS11, ANKRD17, TTC5, COQ2, ESD, DDA1, KCNQ3, KDM6B, HUS1, ASF1B, GDNF, DMPK, ACVRL1, DPYSL5, CYLC2, SPTBN1, YY2, HEMK1, TUBGCP6, SECISBP2, CMTM3, ZDHHC18, CCDC174, FNBP1, IFT140

Column: 41397_2021_237_MOESM2_ESM.xlsx-Table_S2-Unnamed_33
Caption: of these were deemed to pass the stringency criteria required for predictive value (Table **S1A–E**)  Supplemental Tables
Genes (310): UPP2, CTBS, MTIF3, IQCF5, BOD1L1, RFPL1, BMP2, EFNB1, GAGE1, C4orf33, GGA3, MYCN, IDS, FITM2, GLB1L3, FBXL18, PARD3, MYOM3, NUDT16, CERT1, SLC22A25, LIMS3, REPS2, C8orf48, C5AR2, IQCH, CKAP4, ASNS, FOXI1, PABIR3, GLP2R, PDS5A, SAMD4B, CPPED1, C8orf33, DTX2, OGT, BLTP2, LRRC8C, TMEM14C, NPHP1, C1GALT1, SLC9A3, EDN1, TANC1, COL4A3, MPPE1, ZNF410, ATP5IF1, FRK, RYBP, PCDH18, CCDC167, DBF4B, DIS3, GTF2H5, CSKMT, CEP85L, PXK, LATS2, DTYMK, RASGRF2, GPR18, ADGRG4, PHF21B, MCL1, RIN1, PCDH7, PRR32, EMP1, ZNF462, CHRM2, NFIC, HIP1, TOP3A, BANP, RPL35A, USP47, EPC1, SPHKAP, ZC3H3, NEXMIF, TGFB1, ABCB9, CD1B, CD28, ZDHHC9, TIMM44, GPR17, TSPAN15, SLC25A12, MACROH2A1, NIF3L1, ALDH2, NAV1, SEC63, RAB42, FOXN3, PRKAA2, SEPTIN4, PREPL, CMIP, USP19, SCYL1, CAB39L, TMEM45A, CEP63, RTP3, HDGFL3, PACS1, BBC3, TLE3, AJAP1, TBX3, FN3KRP, CFL1, SPTBN2, SLC7A6, MSMO1, FAM131A, MCUB, LRRC27, STXBP5L, MAK16, PGAP6, RABEP1, CMYA5, MYO6, ACP1, CD93, UEVLD, EBF3, STRIP2, MTHFD2L, CYB5B, CFAP92, PEX5L, MEX3D, PCOLCE2, DERL1, PPP1R12C, RAB5C, PLPPR2, FUT8, TLE6, GRM8, EPOR, SH2D6, INKA2, COLEC12, PLCE1, RGS5, TMEM35A, VPS37D, BICD2, C9orf40, SERPINB7, FBXO3, FAAP20, ZNF592, C9orf57, LDAH, LRRC23, WDR17, CDPF1, PTGFR, GPR162, ALX3, TMED10, TRADD, RALBP1, DGKG, GTF2F1, ALDH3B2, ANGPTL3, SEC14L1, FZD8, SNX19, CREB1, SLC36A1, SKAP2, COQ7, POT1, ZNF837, ENKD1, CIT, IPO7, ATP13A5, SERPINB3, OSBPL1A, TAS2R50, ZNF646, STUM, GSK3B, KRT222, LMAN1, NTNG1, LCAT, TMEM119, FOXD4, RPL39, TFE3, PYGO2, TIGD3, RFX2, TRPV6, RNF19B, DSCAM, NUP58, SPATA6, CFAP126, TBL1X, TFRC, ANGPT1, MANEA, SPATA2, ERGIC1, KIAA1755, PGC, OPRM1, NDUFS1, AEN, CLMB, SP110, FAABTP, VASH1, ARHGAP25, EHF, RSPRY1, AGK, BCL10, ABHD5, RNGTT, PLPPR5, CYB5R5, CIAPIN1, CFAP45, ADAMTS3, CNIH3, TMEM87A, KCNMB4, BTN3A2, RPS7, GDAP1L1, MLLT1, TBL1XR1, ANAPC4, GPM6B, STRN4, TMEM259, IMPDH1, KDM4B, GIMAP1, CRTAM, PRUNE2, CBX2, OR2A7, C8orf74, CCDC141, NCKAP5, IL13RA1, BCO1, CXCL6, LRRC15, EPHA7, ZMAT3, CCDC9, GLO1, UNC13D, DLG4, ITPK1, TMEM41B, LINS1, ZNF22, MUC20, GATAD2A, FOXR2, ARK2N, HINT1, NHSL1, PREX2, CAMK1D, SMAD5, CBLC, POLR2H, BHMT2, CNOT4, TIMCC, WDR49, JAK1, CYP2C8, CRACDL, PGBD1, CD36, ANKMY1, MAP3K5, ATF6, STAP2, MAN1A2, EPB41L4A, GPC6, ZNF587, FMNL1, KLHL29, WWC3, VCX2, CABLES2, USP29, MDM2, ST7L

Column: 41397_2021_237_MOESM2_ESM.xlsx-Table_S2-Unnamed_35
Caption: of these were deemed to pass the stringency criteria required for predictive value (Table **S1A–E**)  Supplemental Tables
Genes (284): SHROOM2, UACA, DRD2, BAX, ZNF197, CASP2, ZC3H7B, RC3H2, PADI4, RNGTT, JHY, ANKS6, NPFFR1, SCTR, C16orf89, ATP4B, RAB11FIP1, C1QTNF7, COL20A1, PAQR5, MFSD11, MTCL2, SNRK, FGD2, LARP7, PTPN2, NEDD9, BOLA1, PGF, ADAM33, TP63, WNK1, ORAI2, POLR3E, SLC40A1, RICTOR, ZNF493, PITHD1, CFLAR, NAALAD2, ADH1B, SLAIN2, FBXL20, SLC5A7, FGF12, SCGB3A1, ZNF568, ZBTB35, KLHDC10, MAP2K7, DCN, CCDC47, PPFIBP1, TMT1A, PDLIM5, CCDC125, SPN, PHKB, MATR3, ARFGEF2, SLC30A4, CYRIB, CPNE3, CDH4, GGN, HSD17B7, CROCC, PYROXD1, FBXL12, LYRM2, PODNL1, ANXA1, LONP2, SLC16A6, BLTP3B, RBBP6, FBXW12, SBNO1, UBXN2A, NUMBL, KIF2C, BMP1, ZNF136, C2orf81, TCP11, GJA3, DIP2A, ANKRD26, ADPRHL1, STRA6, DLGAP4, LIG3, LRRFIP1, IFT70A, SLF2, FAM124A, ABHD5, LSAMP, SELENOH, ZNF451, EZH1, ZNF721, METAP1D, ANAPC16, MUC20, SLC44A5, RNF125, PTPN18, EIF1, RPS28, ELOVL2, XIAP, SRMS, DUT, GPR25, ZNF44, POLR2D, NANOS1, NPIPB3, NLN, TRIR, SEMA6B, PRR11, AKAP9, SUOX, ZNF43, DNASE1, ARHGEF1, CIITA, CFDP1, TUBD1, PPP6R2, RO60, DAPP1, FBXL19, JAG1, MRPS16, KCNIP3, GPBP1L1, CSMD1, KATNBL1, VWA5B2, MTRF1L, SSR3, CDS2, ZNF639, PECR, YY1AP1, SIM2, TAF5L, PTMS, ITCH, GTF2H3, ZNF611, RPS9, MEIOC, CHD2, OPCML, HUNK, NDUFS8, EBF2, FSTL1, RDH5, NMNAT2, SMARCA1, GPC3, KLHL18, HMGA2, TMEM221, FTCD, DSN1, PIK3C2A, IQCC, CDK13, KLHL34, ZC4H2, ERICH1, CELSR1, ATG16L1, SH2D3C, TF, TSR1, POLR1B, SLC10A1, SOD2, MAGEC2, POU2F3, TSLIG3B, CCDC184, HEMK2, KPLCE, GNB1, CLCC1, PCGF2, SLITRK6, RBM8A, FBXO9, FZD8, DCUN1D1, COX15, AAGAB, DNAJC7, MAST4, BMPER, ADAMTSL5, ATG12, FNDC3B, MTTP, CSGALNACT1, VASH1, RWDD1, ZNF160, DDX49, SLC1A4, ALPK1, INSL3, SYNE1, DNAH9, TAMM41, TYR, RETNLB, GPNMB, FBXL17, PLEKHA2, NKTR, CCDC152, PCDHGA8, USP35, USP34, C5orf34, SLC37A4, NAP1L4, RUNX1, PLEKHB1, PAWR, NOMO3, SPART, TSHB, DOCK5, CHURC1, TAB3, ZNF490, PRKCA, MACF1, EIF3C, ZSCAN4, PCOLCE, STK24, SPAG9, MBD5, SOCS6, EIF4A1, HLA-DOB, EIF5A2, ZNF224, SPG21, RBFOX2, NFIA, GOLM2, MOCS3, ACVR2A, PRKACA, AP2A1, HSPB6, RPRD1B, ACTR2, CBFB, SLC35E1, CEP135, DLGAP2, CDC5L, GPT, ZNF207, GATAD2B, SLC35F6, LRRC37A3, EPC2, CEP128, RALGPS2, ATXN3, ADAMTS6, AHI1, TAF15, DBT

Column: 41397_2021_237_MOESM2_ESM.xlsx-Table_S2-Unnamed_37
Caption: of these were deemed to pass the stringency criteria required for predictive value (Table **S1A–E**)  Supplemental Tables
Genes (503): MYBPC1, NRAP, DISC1, KXD1, DIS3, DNPEP, TMEM252, FAM89B, TRAF7, CHORDC1, THRA, MAST2, RPS6KB2, SH3TC1, ECRG4, SKIC8, DSTYK, OGFOD2, CCDC125, POLRMT, CD300A, RALGPS2, HDAC5, LZTS2, BCAP29, MTPAP, ST8SIA2, PAFAH2, HSCB, KRTAP17-1, EPS8L1, DNAH17, DOLK, DOHH, CELSR1, RCBTB1, ARID4B, IL6ST, ARHGEF39, CD163L1, ACOXL, ARL2, CASP12, CHRAC1, KCTD2, DUOXA1, UGT1A8, DOK2, EEF1AKMT2, TRIM17, PPAN, ZNF664, PHLDB3, ZNF362, PPIL2, FOXP2, LRRC41, DGAT1, FAAP100, SLC12A2, MAP6, IGSF3, HAPLN4, KCNS1, DAPK3, CES5A, CCL8, CBARP, TRAPPC3, AMMECR1, INO80D, G6PC3, SLC35F5, AVIL, B4GALT7, ZNF107, ZNHIT2, ZNF785, ADM5, DNAJC13, ADRM1, HMGA1, RTP1, POLN, PTPN2, DRG2, IZUMO1, AKAP11, BYSL, SFXN3, DCAF7, AUP1, PCM1, TF, ATRX, TMEM132A, PEX16, PKNOX1, MUC5AC, HHLA1, SYT13, TRPM6, FASTK, PUS1, ZNF365, NDUFB10, LMO7, SH3GL2, UGT1A6, BCL2L2, WDR27, SRCIN1, ABCA2, ASAH2B, ZFR, SFTPC, UGT1A10, RAB34, ERLEC1, GBA2, ANKRD37, LRCH1, CRYGN, KLHL22, RNF32, POU2AF2, POMGNT1, PHYKPL, DCANP1, NHLRC3, RUNX1, PARVA, RBM15, FBLIM1, EVI5L, MLST8, ZNF544, TRPM3, ADAM23, RPP14, BRD3OS, ZFP41, PDGFRA, TIGD7, ARHGAP28, RIC3, IL36B, CEP128, TMC6, TSHZ2, RNF125, TTI2, KIAA1549L, B3GALT6, LRRFIP1, SAYSD1, CCZ1B, IFT27, L1TD1, AMN, AKAP9, METTL2B, MGAT1, RSF1, RHOF, ZNF165, UGT1A5, TTN, HPS6, AADAT, CTH, CSGALNACT2, DNAH1, DMAC2, WASL, MMP27, CCZ1, DNAJC30, TLK1, MIGA1, ITSN1, MRPL52, ELF2, CCDC91, PNPLA4, SHC1, CAMK1D, NFKBID, CCDC61, EMP2, LARP1B, BCL6B, RSPH10B2, CRYBA2, RIT1, TMEM39B, PRSS12, CALD1, TPR, HDAC3, KRT18, NBEAL1, CENPF, OR10H3, PODXL2, TMEM212, AGAP3, SCARB1, SH2D3A, CPEB1, UGT1A7, GJB4, ZC3H10, TEF, RAD51D, STRA6, TMEM109, NKTR, CDC42EP3, MRGPRX2, CCM2, PATL1, TNC, SPCS2, RPRD1B, TAT, PCGF2, CENPL, CASP10, C14orf93, FBXW10, TIPRL, MKLN1, BICDL2, PKD2L1, TAB1, ZMYM3, JMJD4, MAGI1, TMEM129, ATF7IP, GLI3, B4GALT1, MEAK7, ACTL10, MARCHF9, UROS, POMGNT2, WFDC9, KCNJ3, GPR176, EMC10, MAP3K14, JRK, XKR6, NXPH3, TBC1D25, NAA15, PITPNM1, ARNT, PEMT, MIB2, PHF1, C18orf54, TMEM37, FASTKD2, MED6, SPTBN1, WNK2, CWF19L1, OLFML2A, EVI5, MYBL1, FABP3, CIAO3, MED13L, TPD52L3, NELFB, INPP5B, EMC1, ZNF416, SUSD3, SLC39A9, CMBL, ZNF793, LOXL2, USP33, GPR45, RPS6KA4, GNG13, RITA1, LEMD1, ITPKB, PSG1, MAPDA, ZNF747, RXFP2, MPV17L2, NAAA, KRTAP4-2, RPUSD3, FTSJ1, KLHDC3, CIMIP2A, RABEP1, GNAQ, SEC24D, KRAS, FNDC3B, RBL1, RABL2B, BLTP3B, CCDC66, FAIM2, IQGAP1, EPPIN, ADAMTSL1, JAG2, UBALD1, NPHP3, CREB3L1, ATG101, CYP19A1, MFRP, SPIRE2, SF3B2, KCNH5, MAG, COL27A1, UGT1A4, NOMO3, DHRS11, LIN37, NMRAL1, TSSK1B, MRPL43, SYT9, ADAMTS8, CNTNAP4, SCRT1, CDS1, CAD, GYG2, FADD, ZSWIM1, PKNOX2, HLA-DOB, MUL1, HMGA2, C1orf174, HEXA, HTR4, CCL18, HUWE1, P2RY11, OBP2A, ZFTRAF1, PTMS, MED22, CYB561A3, DSN1, GLYR1, THOC2, PHF20, ASB6, LMBR1L, ACAN, CRYL1, CTBP1, GHRHR, KLK7, SPRYD3, ROR2, ZNF561, MAN1B1, ERCC1, ATXN3, GLB1L3, ADM2, DNAJC4, ZMYND10, TAMM41, IGDCC3, CHID1, THY1, ACTR1B, SHISAL1, ARPP21, FAP, TRMT2B, ATF3, MAP3K13, PSG5, RNFT2, WRAP53, CAMK1, SERPINB1, NAA11, SMIM11, UGT1A9, MRPS16, EFCAB14, KCNK3, WIPF2, TMEM92, KRIT1, EMSY, TRIO, SKP1, OR7C2, APRT, R3HCC1, TNKS, C3orf18, POPDC2, NTRK3, ABHD12, RUVBL1, SEL1L3, FCF1, RBM26, TWF2, LIFR, ITPRIPL2, PRDM9, PORCN, HEBP1, POLR1H, PPP2R3B, MXRA8, CDHR3, HSPA12A, SRM, NEO1, MAP2K5, DPEP1, RMDN2, CCL17, INO80B, PPM1E, SMAD4, HACL2, LUZP4, FLT3LG, GLYCTK, SLC35H1, H2AC16, PTPN1, COL13A1, SYNE2, RUSF1, SOX17, TACO1, TTC9C, BAP1, MROH2B, EDA, HECTD4, DUSP16, ARHGEF38, EXOSC5, LTK, HOXC5, TSPAN3, VPS50, AFF1, POP7, ETV1, UQCR11, FOXN3, PPP1R3E, ZNF324, MRPS25, LONP2, TRIM27, ABCG8, TGIF1, SORCS1, MTHFR, TRMT5, NADK2, SACK1H, IL18BP, PTGER4, DIAPH1, SALL4, LPP, NDUFA2, CELF1, APP, TMEM250, YTHDC2, SURF4, CPSF4, UBE2G2, TAC4, RTKN, UGT1A3, NFX1, ZFHX3, SNAPC2, SLC1A1, SNX17

Column: 41397_2021_237_MOESM2_ESM.xlsx-Table_S2-Unnamed_39
Caption: of these were deemed to pass the stringency criteria required for predictive value (Table **S1A–E**)  Supplemental Tables
Genes (290): AGBL5, CLDN20, SPARC, LSM14B, EML3, MT-CO3, TMED4, GIGYF1, BAIAP2, GK, PBX1, SCGB1C1, DDX60L, CALM3, PYGO2, MS4A6E, SCN1B, PRDX6, NRGN, ADAMTSL1, CREG1, AFF1, ARMCX6, MAPRE3, VPS9D1, FGF11, TFEC, DSG3, PARP9, LGALS12, FEZF2, XAB2, RANBP2, ABCA6, CDIN1, BAIAP2L2, SMARCD1, CXCL12, POLDIP3, PPP1R15B, SRCIN1, EFNB2, TUBB1, CEACAM21, GPR83, SGSM1, PML, CCNA2, RHEX, BET1L, CAT, UPB1, MT4, FRAS1, URB1, TNIK, CTDSPL, GBP1, LRP6, RGS11, STON2, MAGED2, LTBP1, FZD1, MAP3K20, MPST, NME4, ACSL3, TICRR, GP1BB, PARVB, MGAT4B, ADD1, ANKRD55, PTCRA, CALD1, ADI1, SLC24A3, THRA, CREB1, S1PR3, TWF1, CNTROB, PALM2AKAP2, KLHL29, RDX, MYLK3, CST1, PDLIM4, MEIS1, NCKIPSD, CABP5, MYL9, MMP24, C19orf47, ST7, LMNB1, APOL2, ESS2, TMPO, GEMIN8, ANKRD33B, NCKAP1, PDGFA, CD274, RRAGB, NCOA7, TBXA2R, MMP12, MPL, GFI1B, ABHD18, CDIP1, ABCC3, FAM107A, SLC34A1, NLRP2, CCND3, OAS2, THBS1, PLSCR1, STX11, EYA3, GP1BA, APOBEC3A, VCL, RAB37, LMNA, STXBP6, ANKRD22, SESTD1, DKK1, SPNS3, ITGB3, ATL1, MTURN, GPC6, SCO2, KMT2C, PCDHA10, DNM1, RNF126, TXNL4A, EDN3, CLYBL, NBN, MUC13, KCNB1, CUL1, CLEC2L, CLDN4, SLC15A2, TNFSF10, NFATC2, IQCK, KRTAP9-8, CCNY, MID1, TNNC1, LGALSL, RABEP1, NMI, PBRM1, GNB4, PTPN21, GAS2L1, MALL, CTTN, HIPK3, GRM8, CLU, HMGA2, USP42, RTL9, SAMD9L, ACSL4, WDR83OS, IPO8, YLPM1, TP53INP1, DPYD, PTGS1, KIAA1549, PTGDR2, TRIM36, APOL6, SLC8A1, GP6, JPH3, COQ7, ADAM18, NOS1, GNAZ, MTUS2, CCL5, SUMO3, KIAA0040, TGFB1I1, NFKBIZ, SBF1, FAM219B, MARCKS, CDC14B, PRRC1, SFSWAP, ZNF749, L1CAM, GK5, LRRC8B, GATA2, VEPH1, VAPA, ARSB, SOAT1, THSD7A, ZCWPW1, PCDHB12, FMNL2, FHL1, GRIP1, STK3, FOLH1, BCAT1, LY6G5C, GNLY, TSPAN33, TNFSF13B, PF4, C5orf24, F13A1, ZBTB38, SEPTIN5, SMAD5, STAT1, GRAP2, NLGN4X, ALOX15, MRPL30, PTPN1, CD53, CABIN1, CACNA1A, OR1E2, PSMD9, LDLRAD4, BCLAF3, PDE4D, NTN5, CASP7, WT1, RDH12, SH3BP5, KDM8, MED12L, TGFBR2, PIK3R2, LIMS1, KLF9, SBF2, TAX1BP3, TRPM6, SLC7A11, GNA11, LIPH, CIRBP, USP25, TST, ZNF710, PARD3, ATRNL1, CALCRL, COL28A1, SYNC, HIF3A, ZKSCAN8, RHOT1, LYPLA2, HERC4, RPA1, ST6GALNAC6, HYI, ITGB5, MAPK13, FER, TAP2, TMEM33, ANGPTL3, LMAN1L, EEF2K, FHIP2B
